Paper: PMC5088591 (part 2 of 4)
Source: Rummagene, which extracts columns of genes from supplementary tables. Genes are given as human symbols even where the study used another organism, and not in the table's order.

Column: supp_gr.210005.116_Supplemental_Table_S1.xlsx-0_vs_30_min_TNFa_upregulated-Symbol
Caption: Supplemental Material
Genes (1318): ABCA12, ELAPOR1, NR4A1, LDHAL6A, NMNAT2, GRIN3A, IZUMO1, PPARGC1B, MAP3K8, RIPOR3, PLD5, RALGPS1, ABCG1, SORCS2, GPR39, IQSEC2, ENPEP, CNNM4, CLNK, MAN2B1, TNIP3, POTEI, NIBAN1, CCDC190, E2F2, GADL1, ADRA1B, NHS, TRIM14, PDE3A, ADA2, CMYA5, CNTN5, PTPRN2, COLGALT2, RGPD1, SEMA5A, BEST1, CXCL1, CFAP210, ARHGAP45, CDH23, ERRFI1, TENM3, MAPK6, TESK2, SLC9B1, PER1, TET1, B2M, GGH, ESM1, APOL4, FSD2, CNNM2, BTG3, GFPT2, SPRY4, DNAH3, CNIH2, ITPR1, SRGAP3, PNPLA7, SNX30, VAT1L, HVCN1, GBP1, GSAP, RIPK2, NLRC3, TPT1, GRM8, ALS2CL, STARD4, SLC45A4, APOO, CCDC60, GLDC, MACROD1, SOX30, FN1, TNFRSF19, CACNA2D3, EBF4, PHEX, DCC, CA5B, MEGF11, ARHGEF10L, NR6A1, SDCBP, TSC22D3, IMPA2, DENND2D, LAYN, KCNJ6, JAM2, IKZF4, GRM5, CCDC102B, PLEKHH2, NFKBIA, EDNRB, SHROOM3, NELL1, INHBA, IL6R, DKK1, PKHD1L1, MYOM1, RNFT2, CFAP45, DENND2B, EHD1, SCNN1A, COL21A1, ACACB, GALNT18, BCL3, ARL5B, CCL17, CNTNAP2, SKIDA1, PTCH2, TGIF2-RAB5IF, CX3CL1, SLIT3, AGBL4, FAM184B, KMO, CACNA1C, SLC24A3, STX1B, SPOCD1, ADAMTS19, LANCL3, TOM1L1, BFSP1, MEOX1, SORL1, POTEJ, RPH3AL, SGCG, COLQ, IL33R, OR2L13, TNFSF15, GRIN2D, CYB5A, XKR4, CHMP2A, MUSK, MMD, ABCB4, SORCS1, DOCK3, BMX, RNF103-CHMP3, PLEKHA2, TRAF3IP3, SERPINB8, SLC38A11, RASEF, ENTPD1, CTHRC1, DAGLA, BICDL1, GPR108, RUNDC3B, TOP1MT, BBOF1, DRC11, STAT4, NABP1, TANK, ARHGAP6, STK31, TECTA, NLRP14, PTGFR, SPMIP4, C4BPA, MYO16, SYT9, KCTD16, KCNJ16, SLC38A2, LYPD6, HSF2BP, KCNE1, BHLHE40, NAMPT, ECT2L, EFCAB5, KLF9, UNC13A, C9, CCDC148, FLVCR2, OTUD7A, GORAB, CDH12, PLPP3, MYO1F, KLHL32, GNAL, ITGA9, ACTR3C, ART4, FHIT, TRIB1, PDE3B, PNPLA1, FYB1, TMEM71, NBPF20, TSGA10, PCLO, KCNH8, PDCD1LG2, KIF21B, LRP1B, ATL1, TIAM1, WDFY4, CCDC181, SHC2, IQUB, DMTN, CSMD1, DOCK11, PTGS2, NRG2, DLGAP1, DNAH10, CCDC73, PATJ, TRPM3, ANXA10, SUGCT, CSF2, SPEG, KCNB2, GRID2, CCDC50, PCDH15, DOK6, HYDIN, TLDC2, POF1B, FTH1, XYLT1, TFEB, AKNAD1, SLC13A3, MBP, PRDM8, AZIN2, INSIG1, PRDM16, MED12L, GRIK4, ERBB4, FAT1, RIMS1, CR1L, CAMTA1, SLC31A2, GLRA1, PDE1A, MYOM3, HBEGF, MLIP, KIF26B, CPNE4, ART3, TMEM132D, NUP210L, LGALS1, PTGER4, CDH4, CHRNA7, ABCF1, IER3, NR4A3, S100A11, KLC3, MAP6, KYNU, MINAR1, DGKI, CELSR1, FGF5, FBLN5, FDX2, DCUN1D3, LOX, CNN3, RNF122, TTC39A, SYBU, NFATC1, TRDN, SGCD, MAP2K3, CLMP, DAAM2, PIK3C2G, IGSF22, ACKR3, ANK3, GPC6, HSD17B14, PTGIS, LRRIQ1, MRAP2, KCNN2, DPP4, SPON1, GRIK1, LAMB3, DUSP6, IL1R1, KCNAB2, ETV7, RYR3, SLC6A4, PPM1E, AMZ1, DBI, COL17A1, CD207, BAMBI, PAG1, SLC39A8, ARMH4, CACNB2, GRHL1, LRRC7, RELA, CAMK2B, TSNARE1, GHR, SORCS3, CSF2RB, FGF14, S100A6, CNIH3, TTN, SLC35F1, EML6, NOX5, CATSPER3, FAAH2, CLIC2, STAT5A, DGKD, FLACC1, CNTNAP5, PHLDB3, TBXAS1, SERTAD2, RSPH9, MYADM, RNF39, IRAG1, THSD7B, PROX1, ESR1, WIPF3, B3GAT2, PTPRR, SYNPO, ALK, EXTL2, ELOVL7, MOGAT1, RAP2C, BAIAP2L1, RIPOR2, SART1, MOBP, ISG20, SYTL5, HERC6, C14orf132, ADGRV1, TMEM232, BMPER, CORIN, EDA, NRG4, SPAG16, IFNGR2, TAF13, ABCC3, SKAP1, CPE, IGF1, MAOA, TAGLN2, HFM1, PLEK2, ADCY1, GPLD1, ADGRF3, ADSS1, SHANK2, SHC4, PPFIBP2, GEM, KLF6, GUCY2F, LIMA1, SLCO5A1, VIT, HS6ST3, DNER, MCF2L, CAV2, CLSTN2, ITPRIP, FOSL1, ETV3, SUB1, PSD, ACOT11, F3, RBFOX3, TPTE, COL6A6, ZNF217, ACE2, RSPO3, AGBL1, ESRRG, MYT1L, BST1, MYRF, SDC4, STARD10, DNAH9, PLEKHA4, IQCH, GRM1, ATP2A1, KCNIP4, SLC16A2, SPOCK3, ARHGEF40, FBXW10B, GRM7, ZNF620, DNAJA1, IL7R, RNF19B, TAF4B, BEND6, PDE6C, NINJ2, RUNX2, LRGUK, LACC1, EPYC, OLFM2, CDH20, MCTP2, TULP2, FAT3, TIFA, CA10, IQCN, AMPD3, CATSPERG, FGF12, TRPM1, CPT1C, LNX1, DUSP5, SGCZ, GATA6, HEPHL1, IMPG1, DCDC1, NFKB2, IL1A, SIM1, AXDND1, RORB, MAP1LC3B, RAP1GAP2, TPM1, SYNGAP1, PAQR5, CLVS1, VIM, KIRREL3, PLAUR, NPFFR2, RASA4B, UBXN11, KLF7, VSIG1, ADARB2, VSNL1, POTEF, FAM227A, MGAT4C, WNT3, ITGAV, TPTE2, VWA3B, RELN, CCDC3, CD69, MAPT, SNTG1, LRRTM4, MACROD2, ATF3, BTN2A2, GALM, HHAT, SLC47A1, TNFAIP1, PDZRN4, NME9, HELB, TMOD2, POPDC2, UPP1, C11orf91, KCNS3, SAT1, DLG3, TLN2, HPGDS, SLCO2A1, NSUN6, LSAMP, TRPC4, LINC02210-CRHR1, IL4I1, TMTC1, NINJ1, COQ8A, SPMIP2, GNG7, ACOXL, OTOGL, HMGCS1, MCL1, AMPH, CLUL1, CCDC178, OBSCN, FNDC4, COL23A1, CLDN1, OTUB2, SNRPA1, FILIP1, SMOC1, PPP1R9A, PARP15, SIK2, MT2A, MAST3, AUTS2, BMP2, PANX1, LYRM1, PATL1, MAP3K19, DLEU7, RHCE, VAX2, CFAP263, PIWIL4, NKD2, DHFR, DUSP1, CCDC38, FRMPD4, TSHZ2, FER1L6, GRID1, PLLP, DAB1, LRRC49, CDV3, TMEM132C, CNBD1, DEUP1, SH3GL2, CCDC61, ZBTB21, SCN10A, TAFA1, PLK2, PSME2, P3H2, YJU2, LAMC2, GPR143, ASIC2, SLC37A2, GRAMD2B, ARMH1, IRGQ, PTPRT, FAM222A, KCNJ1, ZBTB5, PAK1, INSR, SERPINB2, ABCC6, ETS2, TEC, CTNNA3, PLEKHA7, SLC44A3, KDM6B, SIK1, PLXDC2, KLHL26, GPRC5A, IL1RAPL2, FOSL2, CSMD2, NNMT, PMAIP1, RRM2, TP53INP2, STPG2, NOCT, CLEC1A, ASB13, MROH8, DNAH5, SH3RF2, PRKN, PRTFDC1, ZMAT4, ADCY8, PDGFRA, SRGN, JPH3, DRC10, STK32C, MTMR7, GNA14, CDON, DUSP3, TTC29, PACRG, CASZ1, AKAP6, STXBP5L, VCAM1, DSCAM, UNC45B, PDE11A, SHC3, SPEF2, PBLD, ADAMTS17, GLI2, BAALC, ETS1, CFAP43, PHKA1, VASH2, SVEP1, ADAMTS9, CRB1, NKAIN2, FAM107A, LHFPL3, TNFAIP8, DNAH7, CFAP221, CTSS, RPLP0, TMC1, SETBP1, C16orf46, AAMP, TNFRSF9, TGFBI, NEURL1B, AFF3, SLC39A1, NPAS3, KCNJ2, CNKSR3, GAS2, SYTL3, VIPR1, ATP8A2, NBPF10, FAM184A, PLPPR1, CPM, RHPN2, CCNL1, IFNAR1, STK33, MMP28, TP63, CLYBL, GRIK2, PTPN13, CYTH4, FSTL4, DISP3, MCF2L2, PTPRS, TMEM217, JAG1, CD83, ABCA4, LRRC4C, IKZF2, INO80C, LPAR1, TTC6, SLC7A14, ADGRG1, EBF1, NKAIN3, NEO1, SERPINE2, ADGRG2, ZNF365, DDX3X, DUSP10, JPH1, SERINC2, HOOK2, BIRC3, STPG4, MAPK10, TENT5B, STS, ITGA11, LAMP3, LDLRAD4, COTL1, PTK2B, PRR12, PPP1R15B, AQP1, CFAP299, IL3RA, ESR2, PXT1, TNFAIP3, CP, TRABD2B, FAM81B, ATXN7L2, SCUBE2, KANK1, MATN2, CCSER1, SLC12A8, LRRK2, UNC79, STON1-GTF2A1L, RIMS2, C3orf52, RNLS, ANKRD33B, CFAP57, ELL2, NGEF, ADAMTS3, KCNQ5, GALNT15, MRAS, ATG9B, TSBP1, ABI3, KIAA1217, TACR1, ACTN2, SLC30A7, DKK2, GLT8D2, PPP1R1C, DDX21, CBFA2T3, LRRC71, EYA1, ARHGAP15, CNGB1, PRSS12, ACSL5, ACAN, GPR68, PPM1H, TNR, COL14A1, PSEN2, TPD52, GRK4, TMEM8B, FST, LTBP4, TMIGD3, SDK2, DOCK2, SLFN5, SPTLC3, ABAT, ATF5, HSF5, SLC26A7, SFMBT2, PNKD, ANO3, FBLN7, TACR2, UST, CSRNP1, CYLD, SLC25A25, BAHCC1, SYN3, H2BC18, SPAG17, ANKRD6, C2, RPGRIP1, ASTN2, LAMA3, SOX5, CTNND2, GRIA1, LHX4, SPMIP3, RPS6KA6, AMOT, FRK, PPP1R15A, TDRD9, RBFOX1, CEMIP, MSANTD3, CECR2, PTPRU, EBI3, NFKBIZ, CEP72, CEP135, PLCG2, SLC3A1, TMEM178B, TENM4, ANK2, EFR3B, ZFP36, HLA-A, CADPS, PAK6, CA13, GAP43, PFKFB1, CCDC83, NFKBID, SEMA7A, NAAA, GALNTL6, RXFP1, IL12RB2, ISM1, F8, GSG1L, ADAMTS4, RAB3C, KAZN, CCN1, ZNF697, SYT17, TNFRSF11B, KLF10, NSUN7, PRKAR1B, ADCK1, ZBTB16, MYC, SDC3, AFF2, PTHLH, ADAM12, IL6, TAFA2, CNKSR2, CRTAC1, DLG2, ABTB3, HAO1, MOB3B, CD47, MREG, PPP2R2B, CAPN3, ADGRB3, HS6ST2, IFNGR1, EFNA1, SNAP91, P2RX4, SLCO3A1, PLS1, LEKR1, ST8SIA2, BPGM, ANO4, CRISPLD2, TBC1D2, WHRN, SEZ6, PFKFB3, PALM2AKAP2, ENPP3, COL16A1, CD58, NUAK2, RNF220, TEF, TNFSF18, P2RX7, FTSJ1, GSG1, CCDC40, ITGB4, TFEC, GABBR2, TNFRSF10B, LRP1, DIPK1A, KIAA0513, S1PR1, PCDH19, ENKUR, RGS9, PLCE1, SERPINE1, EPSTI1, RFX8, ABCG2, RNF145, ATP1B1, CAV1, ADAM22, BCL6, HGD, GRIA4, CSF1, SLC25A32, LARP6, PDLIM3, PKIB, CCDC62, ZNF423, KCNQ3, SYT16, MYLK, LAMB4, RYR2, IL31RA, MARCKS, CCL2, DNAH17, TEX14, CNGB3, CCDC171, WBP2, ATP10B, CABCOCO1, CACNA2D4, FMN1, CCDC170, ITGA1, RASGRF2, NRXN1, SAXO1, GPM6A, ABCA13, CNTN4, TNIP1, XIRP2, APCDD1L, ANKS1B, PTER, SYNPO2, ANXA5, ADCY7, ARSL, ITGAE, RCAN1, SCN11A, PC, TNFAIP2, BCL2L14, ZNF77, KIF17, MYH11, SPATA21, ANO9, MATCAP2, CDH18, NCR3LG1, THRB, PDE2A, ZFP69B, RP1L1, HYKK, DAXX, ARID5A, CRISPLD1, POTEE, GRIP1, FMO4, PPL, MYO3B, CREB5, EGLN3, GAREM1, SLC10A1, KRR1, CD101, MTFP1, NCALD, SLC9A4, GALNT13, PRCP, CCDC30, ZNF804B, PPARG, GRK3, ABLIM2, TRIB3, ROBO2, CAMK1D, LOXL2, CCDC68, ITGB7, MOCOS, SPIRE2, DPP6, WDR88, DUSP8, EVA1C, SGSM1, TXNL4A, CALN1, SELENOM, NECTIN1, ST8SIA6, DGKB, PLB1, RTN1, CACNB4, WNK3, POU2F3, AOAH, QPCT, FRAS1, NEBL, CACNA1B, CD274, PODXL2, SLC35F4, DHRS9, PXDNL, FGF18, SLC7A2, C8orf74, FAM110A, ARHGAP25, CCDC141, PRKG1, NDRG2, NFKBIB, EMP2, ASS1, EPHA6, SOX6, PARP8, NCAM2, RPS10-NUDT3, INTS4, CSRP1, SLC4A5, PDE4B, COL24A1, LRRC23, SH2D4B, CSF1R, ENOX1, MOK, MAP7, GLIPR1, RNF150, B4GALT1, TGFA, BDH1, NDST3, PKNOX2, MTCL3, RBKS, ANKRD1, PKHD1, RELB, EGFLAM, EEF1A1, SEMA4B, POU2F2, MYO1H, CLDN10, CCDC81, NLRC5, IFIH1, SLC26A4, TTC39C, POLN, EML5, MAP3K11, TC2N, TMEM266, ABCB11, FREM3, NEDD9, MROH5, CFAP91, RAB32, ENPP1, SLC9C1, PFKFB2, REL, HIVEP2, LOXL1, ATP8B4, UNC13C, PLXNC1, IRAK2, SOX7, SAMD14, AGMAT, SLC12A7, FAXC, MMP10, EFCAB6, MCF2, SAMD3, IL32, BIRC2, OPTN, PGM5, TSPAN2, SYTL2, LRRC32, RGS6, KCNH1, EMP3, IFT20, TMEM132B, KITLG, UTS2B, ARHGEF19, ZNF341, CXCL8, SORBS1, STX11, NTN1, GRAMD4, SLC22A23, VXN, CPED1, RND1, KIF26A, DNAJB5, CERKL, ADCY10, OAS3, SQSTM1, PNLDC1, C5, COL4A6, TMOD1, GRIN2B, SMC1B, CFAP58, SLC9A9, AK4, FHAD1, PTGS1, ABTB2, ZBTB10, RARG, SAV1, SCML2, IL18R1, MAFF, CNDP1, STARD8, ZC3H12A, HPSE2, SLC2A9, IRF1, MICAL2, SLC26A8, PDE8B, USH2A, CDKL2, SPATA16, NTRK1, ACRBP, LINGO2, BEST3, HEATR4, PDLIM1, PRKCQ, LIPC, MAP1LC3A, PAPPA, SOD2, PCBD2, PPFIA2, SPTBN2, SLC2A6, EYS, RALYL, OSTN, GCH1, TMEM108, OPCML, PNN, GSTO2, BICC1, KCND2, CTNNA2, SLC18A2, RIT2, ABCC2, AMBP, CYCS, CSMD3, ANK1, ATRNL1, CDC37, BANK1, DTWD2, ALX3, KCNQ1, NR4A2, DYTN, CD53, ANKFN1, KCNN3, GPM6B, MYO7B, MASP2, KCNIP1, DNAH8, CADM2, TRAF1, TMEM178A, TTC23L, LUZP2, TGFB2, PIP5K1B, MYOZ2, CADM1, TENM2, PDZD2, DNAH6, PDE1C, MPP7, GPATCH2L, GPR158, SGK1, NFKBIE, LARGE1, KATNAL2, ARSG, SLC35F3, PLA2G6, DPP10, HDGF, SQOR, PDE9A, EPB41L1, FHIP1A, IPCEF1, ICAM1, SLC8A3, RCSD1, CCL20, KIF6, KCNH7, PERP, TESMIN, SELE, STAC, RCN3, KIAA1614, NFKB1, SLC2A14, SYN2, NTM, PHYHIP, LHPP, FSIP1

Column: supp_gr.210005.116_Supplemental_Table_S1.xlsx-0_vs_30_min_TNFa_downegulated-Symbol
Caption: Supplemental Material
Genes (1612): ACAP2, AASDHPPT, TSN, CCDC9B, ETV5, CCND1, GRSF1, NXPE3, MAX, AHCYL2, MYO10, LZTR1, GATA3, IGF2BP3, HPS3, TTYH3, RNF138, AKAP8, CARNMT1, ARHGAP27, NUS1, TVP23C-CDRT4, PTPN18, XXYLT1, VKORC1L1, PIGQ, USP6NL, ADCY6, SELENOT, GNB4, ACBD5, TCTN1, LDLRAP1, GTF2I, LDLRAD2, QDPR, MIEF1, ALKBH8, NFYB, PTK2, SNAPC4, TMEM44, TRIO, AP3M2, MRS2, KANSL1, IRAK1BP1, ERMP1, SSH2, ST3GAL4, COX11, FDPS, ANP32A, NF2, ARHGAP11A, ZNF609, NOL4L, CRIP2, UBA7, DENR, DIPK1B, NPIPB5, MKKS, PRKCE, CTBP2, FAABTP, PDE7A, PACS1, CDC16, TRIM65, EXOC5, RUFY2, IGFBP4, CABLES1, KATNAL1, XPOT, SRGAP1, ITM2B, SH3PXD2B, DIDO1, CYP26C1, OTULIN, WFS1, ATF7IP2, KPNB1, TLE5, ERLIN1, TMEM185A, KRT80, CENPI, RCC2, GPI, LMBR1, NSRP1, KRT7, PPP1R13B, MARK3, TSPO, CBY1, WWTR1, CRLS1, SLC35B4, YLPM1, ADM, PTBP1, DOCK4, GAS6, DAPK1, LPGAT1, ALG5, BCAP31, MKRN1, ZNF248, CCNYL1, PYCR2, KIF20A, TSLIG2, HIPK1, MCM9, HERPUD1, DCTN1, OXA1L, ZBED4, ASAP2, TMX1, ZSCAN32, PRKCSH, NAPB, VAMP4, CTBP1, SH3BP5, VAPB, LRPAP1, GPATCH8, FOXN2, GFOD2, GNAI1, RNF144B, FBXO34, TONSL, SLC35G2, PIP5K1A, FBXO42, SH2D3C, JUP, CARD10, SOCS5, ZNF44, ZNF227, EIF2AK1, PDIA6, TBC1D2B, LRRFIP1, PHRF1, ERV3-1, SRPX, NACC2, CDH11, ZNF37A, UBE2I, HPF1, MAML3, LYPLA1, ARID1A, NUMB, BTBD1, CKAP2, CSK, RAI1, HEMK1, SLC25A30, PCDH12, ZBTB1, PGS1, GSN, HSF2, BGN, EPN2, HDLBP, GBGT1, ZBTB44, CRK, SERBP1, XRRA1, WDR27, ZDHHC8, RAI14, TOP3B, RERE, ZFHX3, BLCAP, SASH1, SNED1, INKA1, ACVR1B, ZNF92, CCDC12, OPN3, FAM193B, ARL6IP5, APP, ACYP1, DAP, AGPAT5, RALA, NCK2, CMTM7, ARHGAP11B, RNF216, FBXW4, RNF7, CATSPER2, FYN, SH3YL1, MAP1B, BMP4, RIMKLB, RAB4A, FAM78A, ELK4, HMGN3, TTC13, SMAP2, MIMS2, AKT1, FAM174B, UBAC1, ATXN1, PCDH1, DDX1, VOPP1, ACAP3, ADNP, CDC40, TMOD3, AMBRA1, TTC5, ZNF235, ATP2B4, CEP295, MEI4, ZBTB18, ZNF292, PARVB, DIPK2B, STAU1, NUP37, FBXO33, ARFGAP2, RBM33, NBEAL2, PACSIN2, EIF4EBP2, TBCD, SPTBN5, UBE2D2, FAM168B, SLC29A1, PACC1, VAMP5, RTCA, RAB33B, MTG1, MKNK2, FARP1, TRMU, DBN1, NACC1, SH3BGRL, FAM168A, ZNF436, LSM1, CTSD, ZFAND3, RCOR1, ATXN10, APMAP, CBFB, ENC1, COG2, ST6GALNAC6, PHF12, ANP32B, CBX3, CASP8AP2, RESF1, TSPAN5, SFSWAP, EDRF1, UBE2E1, ESRRA, GNG11, SIPA1L2, HGS, TDP1, DUSP14, NARF, PNP, ZBTB4, GNS, BMPR2, WDR24, TTLL5, EFEMP1, CAPRIN2, FGD5, PCMT1, MAGI1, GATAD2A, AP2M1, CYRIA, SSR3, TLE1, FAM107B, C9orf85, MMRN2, SLC67A2, MAPK9, ISCA1, CBS, FHL2, ARL5A, CFL2, TMEM59, PPP1CC, IVD, B3GALNT2, DBNL, MICAL2, CGNL1, ATP2A2, TSPAN15, SNX2, TMED8, RMI1, N4BP3, PMEPA1, INTS10, KBTBD3, TMPO, RBM45, COXFA4, ANKS1A, ZNF780B, SCD, TAPT1, COL5A1, GPR173, ADD1, NUP50, CPNE1, ADAM23, FAM124B, ITGB3BP, RFXAP, DDX55, CPNE3, PPP4R3A, TSHZ1, MACO1, FLNB, DKK3, TBC1D16, VGLL4, ARID4A, ADH5, YTHDF2, GRAPL, CDK2AP1, TMEM255B, MTA2, SMC3, RAB11A, FBXW11, CUL4B, ZDBF2, ZNF875, CDK13, PHF21A, ZZZ3, TAF15, SLC35A1, TMEM68, TSTD3P, TCF7L1, SH3BP4, TFAM, UBE2G1, RBM38, LSM6, ZSWIM6, ADARB1, PSPC1, GGA2, MGST3, TRIM38, ZNF514, CPNE2, NDUFB5, EXOG, FKBP14, CIPC, TENT4A, TRUB1, ZNF639, SNAPC1, P4HA2, TMEM132A, RPRD1B, MED15, JCAD, PREPL, SNRPA, XPO1, NPTN, GNPTG, PEX5, GPRASP3, ERP29, MYLIP, EIF2B2, RBM41, TIMM21, SLBP, ZNF624, PUS1, HRAS, LSM14B, PBXIP1, PALMD, CAPN2, FAM217B, GRK2, TP53BP1, ENOSF1, SPOCK1, ZNRF1, HOMER3, SFXN3, ZDHHC9, BAG3, SDCCAG8, SERPINB6, ZNF708, MRPL43, CTSC, SH3GL1, SPA17, PEX13, ADAM19, PEX26, MPV17, NISCH, SCAMP1, ABHD17C, LYPD1, FBXL7, LAPTM4A, GAPDH, ITPKB, YWHAQ, CEP104, BRF1, ACAD9, DST, FRMD5, ACP1, TNRC6A, ATP5MC2, POLR3G, RETREG3, LDB2, ANGEL1, KLHDC8B, ANKRD13D, RGS12, ROR1, AEBP2, PRB3, ST3GAL2, KIF2A, NFATC3, GRAMD1A, YWHAE, F2R, CPSF1, FAM53B, KLHDC10, DNAJC3, FBXO22, ZNF680, HDAC8, MAD2L1, LY96, APBB2, CD163L1, CERS5, RGS17, MZT1, PPP2R5E, CHST15, PIK3CG, APPL1, ZBTB7A, MTSS1, ANO2, UGP2, MORC2, KIAA0040, GLO1, CDKN1B, COL18A1, SRD5A1, IMPDH1, WIPI2, CRTC3, G2E3, CHST11, VDAC3, NYNRIN, TRIM24, CHFR, HAUS1, MAP3K4, UBE2H, DUSP11, ZNF251, CDS2, PLXNA3, C2orf69, MIDEAS, NDUFS6, RNF166, FUBP3, ZBTB14, ALDH7A1, ARHGAP24, LSM14A, LRCH3, LARP1, SNX3, LYL1, YWHAG, OGFR, APLN, CSRNP2, HMGA2, CD99, CTDSPL, SKP2, ZBTB34, C19orf12, UBA3, RNF13, IGF2BP2, ENG, RBL2, AKAP11, PLA2G12A, KMT5A, MTFR1, KIT, TAL1, RPE, FAM110D, FAAP100, PHF3, PRPF19, TOP1, NRF1, NRP1, TAMM41, ARMCX5-GPRASP2, MTUS1, AFMID, TMEM70, CEP85L, TSPAN12, LMNB1, CSNK2A1, NHSL1, LRRC8A, TYW3, NR2C2, UCK2, ZNF276, ZNF544, CLN8, NEK6, SIKE1, SCRN1, DBF4, MIER3, CMPK1, ELK3, LRIG2, CAPRIN1, COPS7B, HARS1, BLMH, PMS1, MMS19, SLC25A5, GSPT1, BASP1, ST13, RBM4, ELF2, PLEKHF2, REST, PLCB3, MANF, STK38, COMMD2, PANK1, SLC20A1, DCK, CNEP1R1, KSR1, PCGF2, BAHD1, LDHB, CSGALNACT1, ARF3, GLRX3, MGST2, VGLL3, THSD1, PPP1R3B, SMIM14, KRAS, UBTD1, C1orf174, KIAA1191, CCDC66, TMTC4, AGPAT4, DNAAF5, CCNY, DCAF7, GAN, PXDN, MBD5, PPP1R21, ZNF700, FMNL2, KATNBL1, NOTCH1, HMOX1, TGDS, NMT2, TET2, CXADR, RAB11FIP5, CHSY1, FYTTD1, SURF4, ANXA4, SAMD5, CTTN, GOLGA3, ATG4B, RAP2A, TRAPPC12, CALML4, KIF3C, BRD1, AP3D1, ZNF195, MXD4, GALNT7, SND1, NT5C3A, DOCK1, GRAP, ATL3, MRPS27, ZNF780A, VANGL1, NDUFAF6, CTNS, MAU2, MSL1, ATG16L1, PRR14L, B3GNT2, LARP4B, RAB10, CELF1, SHE, SMPD4, SESN3, LPP, NDST1, NUCKS1, LRRC45, NEK10, STK25, SCARB2, FAM199X, RYK, SNPH, STARD7, CBL, SUN1, NKTR, HAGH, YY1, ZNF182, EMC7, UBE2J2, SPSB1, ACSM4, LCOR, RUSC2, ABHD13, MERTK, FTO, HIP1R, MGAT4A, TMEM123, ZMIZ1, NCK1, SLC4A7, BOK, ETV1, CDK9, SMARCD2, SLC25A16, TKT, ZC4H2, MRPL13, CERK, NUMA1, AKTIP, BNIP3, ABCB10, RORA, C5orf22, FKBP3, COG1, SERTAD4, STIP1, TRAM1, DPYSL2, SETD3, INPPL1, RWDD4, EDEM1, DNMBP, ALDH18A1, TNFRSF10C, CISD2, DNAJC11, RAB1A, JAZF1, GFPT1, ECI2, CCNA2, UBFD1, PRDM2, ATF7, KDELR2, MYO1B, PPM1D, FAM222B, PGRMC2, CCZ1, SNCAIP, FOXO1, OTUD3, RP9, SMG6, MRPS6, ABHD17B, SAP30, ARHGEF17, TM7SF3, BRD9, PHYKPL, YPEL2, ARFGAP1, KNSTRN, GPR180, BICRA, ZNF623, CCM2, NFXL1, GAB1, CHTF8, CCDC112, PSMB5, WASF3, TMLHE, GNB1, PAFAH1B2, CEP43, FBXW8, SHOC1, SOX17, ZC3H14, ATP5F1C, ZNF675, ZNF782, GLG1, PPP2R5A, CNOT8, EIF4G3, UBE2R2, SPPL3, CMIP, FLII, SHQ1, AIDA, LMO4, LHFPL2, IWS1, CLEC2B, TIPARP, FAM219A, ABCC4, HAUS6, LIPG, SLC71A2, NIBAN2, FHL3, ZNF138, PLCG1, AKIRIN2, PIN1, TP53INP1, CSTF1, MGAT1, UPF1, CEP57L1, SVIL, CDCA4, RBM14-RBM4, UVSSA, DIP2A, DVL3, ZNF746, FARS2, KDM1A, PRKCH, DDB2, DEF8, NUTF2, IER3IP1, TMEM80, OSTF1, RASSF3, MAP4K4, ZNF516, ITPRID2, MTA1, ANKMY2, ZNF133, ASB8, ITGA6, PDCD4, TMEM127, YTHDF1, VPS37B, TIAL1, TCIRG1, RNF8, SF3B3, KLF16, MTSS2, OBI1, XPO7, STRADA, OSBPL10, JAM3, DDX24, TRAF5, PDIK1L, NAA30, SINHCAF, MRPS30, OTUD6B, ZNF710, TBL1X, CBR4, MTMR3, ACVR2B, SACK1D, MAP4, MARK2, P4HB, EFCAB14, UXS1, VWF, TRIM23, TP53I11, TMEM131L, ACLY, ORC5, CDYL, TPRA1, AGPAT2, SH3RF3, LMO2, SLC40A1, CLPX, CFAP54, ARV1, TOB2, ARRB1, STMP1, CCNL2, LDB1, JKAMP, ZNF559-ZNF177, CTDSP2, NFAT5, MAP1S, UQCC6, TARBP2, ZDHHC20, PRRC1, PTPN9, NINL, DCAF5, PAQR8, HSPG2, SNAP23, CXCR4, ZMAT3, TSHZ3, ESCO1, MICA, SMYD3, HNRNPUL1, CBX2, LRRC47, PYGB, ADAMTS7, TSPAN18, DDI2, CTSB, TMEM129, RHOT2, ZFP30, BICD1, BCR, SH2B3, RASSF9, SPIN1, SELENOO, PWWP2A, TOP6BL, EVA1A, LAP3, LUZP1, DDX51, UBE2G2, SNX27, NUP42, METTL9, SSR1, MRTFA, THSD4, NUFIP2, R3HDM1, FBH1, AFAP1L1, KDM5B, TMEM126B, FNBP1L, ELMO1, EPHX4, ACAA1, PPP3R1, DAZAP1, DGCR8, MAPK8IP3, TWF2, ASXL2, SLC4A2, ACAD8, ALKBH5, GPAM, LBR, MLEC, PHF6, CARD19, MPZL1, CRAMP1, MALSU1, ZNF564, STX18, THYN1, TIGAR, CEP78, DUSP7, FMR1, PEX2, NETO2, UBE2V2, WWC3, APH1B, TMEM98, TXNRD2, CDPF1, ZMYM2, DFFA, NCOA2, TOP2A, OSBPL3, ZNF254, ZNF555, HNRNPD, CDCA7L, STK24, PTPN4, TUBGCP3, CREBBP, BRI3, EBPL, PARP12, ZNF322, SUSD6, DIPK2A, GNAQ, ARHGDIB, ARHGAP18, MRPL19, ZNF592, ATP11A, MBIP, TMED3, LPCAT1, BET1, ESYT2, DHX32, PPP1R7, ATE1, B4GALT6, MAGED1, GTF3C5, PCED1B, TSEN2, NDUFA8, TUBB3, RBPMS, SLC16A3, MALL, UAP1L1, RMND5A, SNX18, PARL, MGST1, SAE1, COA8, CCNJL, ABRACL, NPAS2, WNT9A, PXN, FBXL2, TBL2, HOXB4, RBM18, RANBP3, CYBRD1, MKRN2, GTF3A, TMEM181, MCUB, RARRES1, MRPS35, ZFYVE21, PDIA5, LRRC42, DDOST, DGCR2, EBAG9, IGF1R, MTDH, TMEM65, GJC1, NPIPB11, MTPAP, NMRK1, TBC1D7, ZNF417, RNF144A, N4BP2L2, HACD3, PPP1R16B, ZFAND6, RALGDS, MTM1, MMP2, VPS35, SGCB, CDC123, SLC7A6, S100PBP, VPS26B, ILF3, ORAI3, PEAK1, TMEM170A, AAMDC, NPC2, RSU1, CASP2, ZNF792, CYTL1, MANEA, FGFR1, GCLC, PRPF8, GGCT, ZCCHC2, TTC28, HEATR3, TSPAN13, ST6GALNAC3, ESD, GIMAP8, ESAM, GMPS, SSBP3, CIBAR1, AHNAK2, TNRC6B, BCL2L1, PSMG4, VPS26C, DNAJC16, TRMT1L, SH3RF1, KPNA3, RAB8B, DUSP4, SAFB, COA1, ZNF75D, DCAF15, GPRIN3, ATP8B2, WRNIP1, MRPS5, TMCC3, GLI4, CHST1, ANXA11, C18orf54, TMEM51, TTC1, PDIA3, SLC16A4, GXYLT1, INSIG2, WASL, MAT2A, VASH1, XKR6, ZNF652, ST3GAL1, MOB1B, TRABD, PSIP1, UBE2W, LSM4, CDR2, RETREG2, FAM89A, AFAP1, IDH2, TBPL1, NSL1, EXOSC3, PPP2R2A, RGS19, RCHY1, TMEM64, SLC45A3, HDAC7, MEX3C, PRELID2, TDP2, WWP1, LIMD1, SEPHS1, BAZ1B, ZNF586, VDAC1, ZNF507, TULP3, GALNT11, GMCL1, NFRKB, CYB5B, GIT2, NUDT19, UHRF2, SEC11A, HOXA11, MRPL22, TRIM8, ABL1, CAPN15, PLXNB2, NES, RNF168, STK17A, RBM17, BICD2, USP38, FRS2, FBXL20, RBM6, TNFRSF25, PPAT, ABCD4, NUAK1, ZDHHC7, RALB, CIRSR, CTDP1, UBE3C, TNFSF10, CENPK, UBN1, DHX29, VTA1, KLF13, FOXN3, MSL2, CTIF, SLF2, BIVM, SCD5, TIMP2, SRPK2, EIF4EBP1, NAA16, MPHOSPH6, WIPF1, ANKRD46, LUC7L, TRPC4AP, MCEE, PWP1, RSBN1, TST, RHOA, ERICH1, STK32B, CAD, BTBD19, CASP6, TPD52L2, XPA, HOXB3, ANKRD11, SPOPL, HTRA1, CASP7, TXNDC15, NR2F6, CDC42BPB, MIMS1, FAM120A, TMEM106B, IL17RA, AK3, RNF4, RSBN1L, MINPP1, UQCC1, CARD8, VTI1A, COMT, NBAS, BNIP3L, MRPL15, FDX1, CCT5, SFXN1, PRKCA, PRXL2A, TGFBRAP1, ANO10, RREB1, GSKIP, BMP6, ADGRF5, MAP2K1, TENT4B, POLR1D, TRIM35, GALNT10, ALKBH3, PIP4P2, PSMG2, SPATS2, IDS, ANXA6, JAG2, ST6GAL1, SPTLC2, PECAM1, GBA2, PDK1, RASSF2, FKBP4, ZFTRAF1, PGF, CSNK1G1, PPP1CA, MED25, CAPZB, DNAJC5, BCAR1, SAMD4B, FOXJ3, BLTP2, DEK, PTGR3, CNRIP1, SPTSSA, DLAT, EP400, TIPE3, MID2, ALS2, VPS36, CAPN10, TSC2, PFKP, SKI, ALX1, ZNF613, ACIN1, EHMT1, ERG28, DYSF, BPNT2, TCAF1, HOXA3, MAP3K12, DCP1B, VCF1, FBXO21, GIMAP4, CACYBP, GYG1, PTPRE, STAB1, TRAPPC2, RRP1B, BAZ2A, SLC30A1, SUGT1, ANAPC7, ECHDC1, GARRE1, MFNG, UBE2Q1, CBX6, TIMMDC1, RNF19A, FASTKD3, PNKP, THOC7, WDR20, PAPOLG, FGD4, RTN3, ZNF462, RAP1A, TACC3, LASP1, SMAD1, REXO2, RASA2, CREB3L2, TGOLN2, MFAP2, INTS8, BBS5, EME2, D2HGDH, ERI3, TULP4, LRRC66, FBXO9, CABIN1, PRAG1, MFAP3, MAP7D1, GLUD1, ASB7, ARHGEF10, CUL4A, CDYL2, AKAP8L, DGKQ, MYO19, EEF1D, DPH5, BTBD3, SRPX2, AARS1, TBC1D22A, PTPN14, ZNF786, METTL5, KIAA1671, MPRIP, HSPH1, FDFT1, PDIA4, SKAP2, RNF20, CNOT6, ATXN2, MOV10L1, MAN1B1, PLD1, GOPC, SLC25A22, GRB10, UHMK1, ELOVL4, RETSAT, TSC22D1, PLAG1, NOC2L, MBD2, LSS, NAXD, OSTC, NPIPB3, STAT1, SDHAF2, IP6K1, GALK2, KANSL3, SPCS2, RALGPS2, IFTAP, GPR161, ZNF862, LONRF3, STK35, GIT1, MTX2, GNA12, CAVIN1, CNIH4, DECR1, TMEM63A, ZBTB7B, GTF2E1, NCAPD3, PRKAB1, RAD23B, LRRC8D, MRPS23, MAP3K3, SMAD5, RNF149, HIKESHI, NT5DC2, ZNF117, P4HA1, GAB2, CCDC92, ATRAID, CTSZ, NRG3, INPP5F, TIE1, NDUFS1, ARHGAP17, NPIPB4, RNF2, BRD3, AGAP1, NUDT21, GTF2E2, SESN2, ZC3HAV1L, GFOD1, ELAC2, LDLRAD3, ATP5F1A, PML, CTNNBIP1, SNX1, KDM3A, TXNDC11, LTBP2, ZNF510, NOP56, ATG4C, ZNF354B, NDUFAB1, CAT, TFDP1, REEP5, STYX, SLC25A29, AAK1, ZNF852, FBXO7, FADS2, RBPJ, PDCL, RFX7, GRB2, PNMA2, STX7, LTV1, ARID1B, ZMYND8, UBE2K, SLC33A1, GRK5, SNRK, RFK, CETN3, CIAO3, AP2A2, TTC3, TMEM243, EIF3F, NDFIP1, CCZ1B, FLNA, TMEM165, FRA10AC1, PLXNA2, SIRPB2, GPBP1L1, SNAPC3, FSCN1, IDH1, MSI2, RNF152, C1orf50, TCF12, SIN3B, PRICKLE1, GATAD2B, DYNLL2, PFN2, NUDCD3, TRAM2, HERC4, NDUFA10, TGFB1, TMEM9, DTNBP1, APAF1, SULF2, LEMD2, PIP4K2A, RECQL4, NOM1, GIMAP2, HJURP, ZNF362, ZNF112, GIGYF1, SOCS6, KCTD3, HIRA, AP1M1, TMEM109, PLEKHA8, TTC9C, MDH1, WDR3, NT5E, BAG4, KCTD15, GGT5, SHANK3, LMAN2L, UBE2O, NKRF, GIMAP7, GBF1, FAR2, ZNF770, NICOL1, ZNF33B, IRF2BP2, NSD2, DCUN1D2, DCBLD1, CDK8, ALKAL2, SNRNP48, TCF7L2, BBS2, INPP4A, KIN, TOR1A, PTPRM, RWDD1, USP35, TMCC1, EEF1AKMT2
